Paper: PMC13753672 (part 42 of 61)
Source: Rummagene, which extracts columns of genes from supplementary tables. Genes are given as human symbols even where the study used another organism, and not in the table's order.

Column: PTR-40-6154-s001.xlsx-Sheet1-Unnamed_133
Genes (2329): FAM135B, GPR75, GUF1, FSTL1, MBNL1, SLC15A2, CCDC89, EPB41L4B, WDR13, PLEK, REV3L, UBE3A, UGT1A1, DHCR24, MANEA, PSIP1, SLC25A24, LGALS9, SERPING1, CPQ, CD82, FADS3, XPNPEP2, PLXNB1, CARNS1, NPFF, IL1RN, TM7SF2, N4BP1, PDS5B, HMGCS1, NCAPG2, DHCR7, ESYT2, WNK3, CENPF, TRPS1, GNG12, LENG8, SPAG9, NR3C1, ARMCX5, SRI, SH3BP5, CIP2A, F8, PER3, ZBTB4, COL4A6, EGR2, HELZ2, CHD6, CENPC, SBF2, TET2, SAP25, STEAP3, ZKSCAN7, CYP2S1, UBE2C, SDC2, CCL5, ABCD1, SHOX2, PCDHGA2, SPNS3, SGPP1, CHMP4C, AMOTL2, MPDZ, HAS2, ZHX1, BNIP3L, BORCS7, ZKSCAN8, ZKSCAN3, CAPN6, TRMT1L, CCDC88A, PLXNA3, COMMD10, KLHL33, CSRP2, MAML2, MPEG1, ATXN1, MR1, PLAT, GLT8D1, THRA, GNAI2, PLXNA4, CACNA2D1, KLF2, PTBP2, ASPM, AK5, ZMYND15, SLC1A3, KCNAB1, RB1CC1, RORC, CARD10, MINDY2, DCLK1, FAM114A1, IRF7, SHPRH, FBLN2, SELENOW, CCDC138, UGP2, ARHGEF15, ACOT11, IREB2, ZBTB38, NBEA, PLA1A, IFITM1, TRIM72, ABRACL, CCDC8, NR3C2, TMEM106B, EXOC5, TST, FAT2, S100A1, PPM1E, SLC2A6, LSS, RPGR, MASTL, IFI44, MAPT, HRC, LCN2, TTC14, NOTCH1, RTN4RL2, CSGALNACT1, CXCL12, CNN2, CCN2, ANKRD13D, EPOR, ZFX, SEMA3F, FXYD3, PIGN, FAM76B, OSBPL8, GARIN1B, MCAM, GRB14, PDGFRL, NXF3, CYP7B1, ANKRD44, EMC2, OCRL, CENPL, CLIP1, CDKL2, F5, PDE1A, MT-ND4L, HP, CLMN, SMARCAD1, HGF, GIPC3, PCDHGA1, CBS, MYL9, MTUS1, SREK1IP1, OMD, RP2, ANKRD16, PID1, MASP1, MND1, RNF170, SSC5D, TAS1R2, TDRKH, RNF207, SPATA24, CXCL16, RGS2, TIMP3, PLK4, KIF23, MAP6, PRP4K, IL6R, ODR4, ADAMTS1, ENDOU, CFAP36, GBP7, DACH2, PLD1, CHIC1, LZTFL1, PDE8A, EFNA5, PLEKHH2, TNC, TLE2, DUSP23, ZFP90, ATP13A3, PTPN13, RBMX, STK3, UPRT, GNPTAB, ARHGAP12, SORBS2, GARNL3, CDKL5, KCTD14, MYL6, USP53, NDRG1, RASL12, CDON, TRIM65, GPR162, G2E3, NPM1, PCDHGA12, CLOCK, GPR135, UBA7, LTBP2, ADAMTS6, SLC5A9, PTPRF, MOSPD2, OAS3, ADGRE5, EMSY, CBLB, ARHGEF10, SAMD9L, RNF141, CCDC184, PGGT1B, XKR5, LGALS2, PCDHB7, ETNK1, BCLAF3, TCF12, SEPTIN11, METTL14, PRR11, ZFP28, ZBTB8A, TMEM263, ANXA3, WARS2, NPM2, TRIM43B, RNF13, RHOV, UBXN2B, NFKB1, CCL17, MORC4, LFNG, SAPCD1, SAMHD1, GPER1, MED14, CEP162, KANSL1L, PCOLCE, TNFAIP3, NFATC4, DYSF, AQP1, CCN4, DAB2IP, TRPC1, TAGLN2, COL1A2, PTK2B, WASHC4, SYNE2, SYN3, GJB5, NHS, HAUS3, TAF9B, ZGRF1, COL20A1, CCDC66, LCTL, MUSTN1, ZC2HC1A, TRIQK, SPOPL, CCAR1, ECM1, MFAP5, PPM1K, IGFBP6, ADCY1, CTBS, BCLAF1, CDC42BPA, FNDC1, SERPINB8, H3C14, NBEAL1, ANP32A, CREBRF, PLP1, CDSN, SPON2, NPHP3, GRAMD2A, SNX32, STAT2, TNMD, FAM193B, ALKBH8, KIF15, ZBTB37, APOBEC1, PPEF1, FAT1, SOCS2, GPR173, GDPD3, ADAMTS12, MBLAC2, ARHGAP18, EFNB1, JAK3, HECTD2, DUSP8, RBBP9, COLEC12, CPLX2, CENPA, LCA5, ADAMTS2, PABIR2, MYH10, RGS5, TUBA1A, DOK3, YME1L1, LY6D, MMP28, GBP6, WNT2B, EBF3, CYP11B1, SPRED3, STEAP4, NEK7, SEPTIN7, ORM2, FLRT3, ARHGAP11A, MYO5B, THSD4, PRAG1, PCCB, NOD1, FLT3LG, EPHB6, CCNL1, GEN1, KRABD3, MID2, SYNPO2, DPYSL3, PRR33, ADAM8, CDCA2, NTRK3, SERPINB2, SIAE, SMC4, YTHDF3, BAHCC1, GALNT18, ARHGAP31, MATR3, HLTF, ARHGEF25, BBX, PGGHG, DENND2D, COL16A1, APC, LXN, COL6A3, CCDC18, NLRP2, MARCKS, SELENOP, NCKAP5, H2BC6, MGP, NR1D1, BMI1, AKAP12, MYSM1, SNX10, DNAAF9, MAP2, SSBP4, CWC22, ROCK2, PLTP, KIF5A, CNOT6L, SLC2A13, TRIL, CSDC2, ROR1, BMPR1A, STX17, TMEM95, PRR22, RSKR, RNASE10, CORO2B, RBM39, THAP2, RAB27B, XRRA1, GPR17, EHD2, TCEA3, DSTN, VPS13A, JARID2, PSTPIP1, SYNE1, SHCBP1, ROCK1, MT-ATP8, EIF3A, ALCAM, TERF1, CHM, ACACA, POLA1, ME3, OSR1, RFX7, NSRP1, LHFPL6, TMSB10, CRIP1, PRELID2, MCF2L, CASK, IL13RA1, FRK, PRSS23, RNF125, TMEM14A, ZNF148, FIGNL2, TUG1, CCDC74A, COL5A3, ESCO1, TNFSF13, IKZF4, SLC7A3, SCG5, SLK, VPS13B, TENT5A, PLEKHA4, ENDOD1, COL6A5, CISH, ARL13B, FLRT2, KCTD7, DZIP1, ELL2, NGLY1, RGS20, ZFP62, SULT6B1, CKAP5, VLDLR, DDR2, LYSMD3, ATP10A, DAAM1, HOXA3, NR2F6, TGFB1I1, COL1A1, ADAMTSL2, PARP14, SYN2, SYTL2, SORBS3, PREX2, FAM169A, TRIM43, RESF1, PHACTR1, ZBTB1, DCHS1, OPN1SW, CENPK, MAB21L1, ARSB, CLMP, IP6K3, AKAP9, CPEB4, CYGB, LMO4, LDLR, HHIPL1, ADAMTS10, TGM2, ANPEP, EFR3B, ABCA9, ITGB4, ARMC2, VEGFD, EEIG2, ARHGEF39, NR2F2, MSMO1, WNT5A, SGCD, STEAP2, RNF144B, PPIP5K2, DLX1, SLC4A4, ATXN7L1, SPIB, CPAP, GNG11, MPP2, ADH1A, EML1, AFF3, CCDC90B, BICC1, LURAP1L, PCDH19, HSF2BP, ITGA2B, GSTM2, ZFC3H1, INPP1, NXT2, WWP1, PCDHGA9, LRBA, SNX13, PLAC8, RND3, STAG2, RTL5, GALNT9, MIS18BP1, KANK1, RAB2B, PLEKHG2, ESCO2, HOXD3, RAB36, DNAJC22, PIF1, UNC45B, ZFP36L1, LIPG, MXD4, CAV2, FCRLB, GPR39, LCP1, CAVIN2, CCNG2, TXNDC16, DOCK11, NRGN, SCD5, DIAPH3, TNFRSF14, TASOR2, CREB3L2, TSPYL4, HTRA3, PLAG1, H2BC9, BCAP29, DGLUCY, FOXS1, AQP3, PCDHGA3, PCDHGB2, TENT2, SMC6, STARD10, PRPF40A, OLFML2B, NFAT5, TSC22D3, GRK4, ACOX2, MYCBP, HYLS1, CLU, VEGFC, DYNLT3, SMIM40, ERAP1, FOXO6, SLC35D2, PLEC, P3H3, WT1, NEXN, PKN2, NOG, SKA2, EPM2A, COX20, KRT15, IRF9, SEPTIN8, ARID4B, SPARC, FUNDC1, SLX4IP, ABHD14B, CEP63, CALU, NEK8, TJP1, VWA5A, MYLK, SIX5, IL18, EOGT, CFAP100, NEIL3, KCNN3, PKD2, CKAP2L, PSMB9, ATP6V1G2, CAMK2A, SENP6, CCDC163, PCDHB12, AXDND1, ZBTB16, GATA3, JADE1, PLPP5, IDS, MX2, FNBP1L, IRS1, PTGER1, LRP6, FLT1, CXCL10, TNRC6A, RPS6KB1, ZYX, ADAMTS16, NFKBIE, MT-ND1, EIF2AK2, PLSCR4, TPM4, MYORG, RAB27A, CFB, TTBK2, IRF5, ZFAND4, EIF5A2, RBM3, MAP2K6, ARID4A, HYCC2, KIF20B, JMJD1C, EIF4E3, MAN2B2, FAM156A, FKBP1B, MT-ND2, PAPOLG, NUCB2, THOC2, CDC27, KRT19, SPATA2L, FNDC3A, SHROOM3, MN1, AGT, PDCD4, KIF21A, TRPV1, REP15, TMED8, GABBR1, KIF18A, RFX3, ARAP3, DCHS2, GPR146, FAM227A, COMP, NCAPG, SPATA1, DTX3L, SOD3, SQLE, YES1, ITIH2, RAB40B, ZFYVE16, AACS, LDB3, THSD7A, PIK3IP1, SEC62, TDRD3, TINCR, IL34, H1-4, ADAM33, PCDHA3, FMN1, ACADSB, SCN2A, CARMIL3, DISP2, FHL2, PNPLA8, SEMA3C, CDH17, TCAF2, FAR1, ASCC3, PHF14, SYNC, ATP2B4, IGSF6, TMEM269, KDM7A, RPS6KA3, ARL15, LY6S, RTP4, MT-ATP6, RADX, ULK2, AVIL, STX2, COL27A1, KANTR, PHETA2, FDPS, UGCG, TIAM1, NPY1R, RBMS3, TSPAN2, H2BC8, MEGF9, TLR2, TCEAL1, ABCA5, NAALAD2, FOXRED2, KMT2A, CCN5, CEP70, PROB1, ANG, NOL3, IFT80, WFDC12, MKI67, TLCD3B, PPARGC1A, ARHGAP19, SACS, SSPN, TENT5B, TNFAIP8, SPIN4, IQGAP3, RIF1, PANK3, ASPN, AOC3, DEPP1, NIBAN1, PRODH, SLA2, ZNF423, ACSL3, SP100, MC3R, SPON1, DAAM2, PLSCR2, SORCS1, SCARF2, CFP, PCDHB11, ADAMTSL4, PROKR1, GPX7, ADAMTS5, TTK, SELENOM, SPACA6, ADGRD1, HMGCR, CEP112, NFIX, SH3KBP1, TFAP2A, PCLAF, ARMCX1, FAM161A, NEB, TOP2B, SMOC1, NUP210L, IDI2, TRMU, PDP1, ID4, GDPD2, GOLGB1, PNRC2, PPM1H, NCALD, CCDC152, FER, TGFBR3L, RTL8C, DDX60, CLDN19, KCNK2, NHSL1, TAGLN, FAM20A, FHIP1A, TG, ADAMTS14, PRKD3, HACD4, PNN, PHF19, RGS11, GMFB, CRYL1, VILL, RBM20, JAK2, AKAP13, PAPPA, A4GALT, ABCA4, GALE, COL18A1, CCNG1, HSD17B7, CCNYL1, OTX1, CREB5, CCDC122, CD38, COLQ, GABRE, ZSCAN26, LGALS4, HR, KCNRG, ISOC1, NRG1, UPF3B, FEZ1, PYROXD2, CCDC148, CYLD, RHOBTB3, HERC6, IGIP, GSTT1, PLCD1, BIRC3, PDZK1IP1, MORN2, LBP, COL5A2, NOX4, BMAL2, NYNRIN, KCNJ15, FERMT2, TPK1, COL5A1, CCSER2, ERCC6L2, CDH13, LCORL, HIPK4, TPX2, NBN, WRN, DGKA, ITGA6, TIPE1, TUBB2B, NMI, XIAP, DRAXIN, LRRC17, TMTC3, MLPH, USP2, PLK1, TMEM191C, ITSN2, LRCH2, COPZ2, NUSAP1, BGN, GJC2, CERS4, BCO2, ZDHHC9, CD46, FAM111A, MAP1B, CCDC186, PRKG2, RBM4B, PRKAG3, SH3RF3, PARVA, ABLIM1, NUAK2, LPCAT2, HRCT1, CSGALNACT2, SLC8A1, METTL27, PWWP3B, ESF1, MASP2, GAS7, SLC25A36, CD74, CXXC4, POLK, RNF213, CCNB2, ANK3, MAP4, GOLPH3L, RADIL, CACNA1A, LYPLAL1, SUGCT, UBE2L6, BSN, FNDC7, UTP14C, ALDH6A1, LRRCC1, RIN3, NSD1, ZCCHC24, CEP295, ISG15, DLC1, GNAT2, KIDINS220, EDNRA, SLC46A3, GPHA2, MPHOSPH8, SMC5, DDO, TBC1D32, PARP4, CERT1, MT-ND5, SSB, KRAS, ISG20, TUSC1, LRRC55, PILRA, SERTAD4, APBA1, SLF1, SEMA3B, CFAP97, EPHA4, PRRT2, FBN1, CSRP1, SUSD2, TRIM59, SGCE, PIK3C2A, RINL, HOXA1, EEA1, SPN, DYRK2, TRIM21, SLC43A1, IL3RA, TARS3, TRPV2, SOX5, EPB41L2, PAK3, ANKRD55, MX1, LCAT, VCAM1, ACTG2, SP140, PELI1, IGLON5, H1-3, MAGED2, PBX1, XRN1, DMXL2, GAB3, RANBP2, CD33, EEF1AKMT3, FZD4, WDR72, FHOD3, PNLDC1, PHEX, FAM171A2, CP, THPO, TAF1, NEGR1, FAM149A, MNS1, PTPN6, TNFAIP6, CLIP4, RHOJ, CAST, SLC18A2, KNL1, NCOR1, SULT1A1, PSD3, S100A4, ADAM9, LLGL2, FHL1, CHST12, ANKRD12, TGFA, GNAQ, S100A11, TMEM170B, MXRA8, REL, NLGN2, HOXD4, MTSS2, RO60, GPRIN3, RSRC1, IFITM3, BBOF1, SEC16B, ACVR2A, KIF14, DOCK1, IGF1, FAS, PMP22, DNM3, TLN2, KRT83, ANXA2, PAXBP1, SUCO, BDP1, STARD6, ZDHHC21, FAM124A, HDC, EPAS1, MATN2, KTN1, CCND2, COL6A1, CAVIN3, ZMYM5, RTL1, DENND11, LOXL2, KAT2B, PRRX1, USP18, ATP11C, MAN2A1, ARHGEF9, CCDC62, CACNA1G, HSD11B1, TBC1D8B, LPL, KLHDC8B, NFIB, MVK, ARHGEF40, ALDH1L2, STC1, GPR137C, NHSL2, NPR3, PPP1R1B, LMOD1, INSIG1, DPY19L4, PDZD7, DLX2, ATG16L2, COL12A1, RASSF2, BRAF, CLK1, SVIL, ALPK1, LGALS3BP, TTC3, PEG3, SSH2, ATP11B, SCAI, FN1, ATP6V0A4, SUSD1, DRAM2, SSBP3, NPAS3, HCFC1R1, KRIT1, ERO1A, ZAN, CALD1, MYLIP, BMF, PWWP2A, SPATA6, CCDC169, APOD, MRTFA, NEMF, TIA1, MTMR7, ARRDC4, RNASEL, MYO7A, INTS6L, CHD2, CLYBL, ANKRD1, SHANK1, KIF4A, CLCN6, RDH5, GRIA1, PI15, PAQR8, SC5D, SCN10A, ECT2, KIF11, MYBL1, CGN, CELF5, CRISPLD2, TAB3, MT-ND6, HSP90B1, PCDH7, ADAMTS15, PTGFR, PHIP, UBE2V2, UGGT2, PCDHB13, ADAM19, PPA2, SLC12A5, RRBP1, H2BC4, CEP85L, RUNX1T1, VAMP2, GBP3, RBM12, ACTA2, WNT10B, KMT2E, CAPS2, ATOSB, PAPPA2, DRC8, TTC36, NFIA, OLFML3, RBM25, CDKN1B, PAPOLB, NCAM1, AK3, SPC25, SLC18B1, REXO2, OSBPL1A, FEM1C, ATF2, SPTBN1, SESN3, PTBP3, PODNL1, NPAT, DLK1, ABCB11, PLOD2, CAPN5, DNAAF3, MSI2, DEK, BMPR2, MYO5A, LMLN, TAOK1, PRC1, GREM1, VCAN, PCDHGB6, RIPPLY1, TRIM7, RREB1, TSC22D2, MYL4, PTEN, ATP1B2, PEG10, GPSM3, P4HA3, LANCL2, LRP2BP, DSEL, FABP5, NREP, ECM2, ENAH, ARL14EPL, PHKB, CBLN3, IZUMO4, CD248, GPC3, SDC3, OFD1, RAB30, HID1, ANKLE1, BTBD8, PLEKHA6, PRUNE2, VCL, LRRC56, CTNNAL1, GLIPR1, GCC2, FGFR2, PCDHB9, ZDHHC2, RSAD2, MERTK, SH3TC2, RAB8B, NSDHL, CALM3, GLT8D2, TRIM33, HSPA12A, TANK, GPR85, NPAS4, PCDHB16, AMN1, SLC9A9, ALAS2, TMEM204, HMGN3, FAM162A, RSF1, UBA6, CYP51A1, SYNE4, LGI4, POGLUT3, GFRA1, PLCB1, ANGPT4, S100G, PCMTD1, ANKRD35, CCL20, CARF, IL1RAP, CYP46A1, AIG1, PDLIM5, HOOK3, NAALADL1, ZMIZ1, CCNA2, RWDD3, EGLN1, CEP135, RCN1, CREB3L1, DENND10, DUSP11, SCARA3, SMARCA2, FXYD1, FBLN1, EPB41L3, PCDHB14, RALGAPA1, DSE, ANLN, PIPOX, SLAMF8, SYAP1, UTRN, TMSB4X, STAP2, DNM1L, GLI2, CCDC141, ZC3H6, MICU3, RRAS, INSL3, SPNS2, OSR2, GPC4, VGLL3, TMEM175, SNED1, PRELP, CNTRL, ABHD18, BRCC3, NOTCH3, ZKSCAN2, CDC25C, GLRB, PDE3B, SSBP2, STAG1, C2CD5, GPR153, RBM43, ARHGAP20, MGST3, PHYHD1, DHX58, TLR3, FAM13C, PCDHGA6, RSBN1L, CFAP69, CETN3, KYAT3, LARP7, OAZ3, ZNF260, ANO1, CCDC15, CHPT1, PIEZO2, IFT81, TRO, DPT, ANXA9, RBP2, FAR2, MTERF2, PNMA1, VDR, ZBTB46, ENPP5, H1-2, SCARA5, ABI2, PDE8B, AOC1, GHR, SETD2, RUFY2, PEAR1, MEGF6, SPRY1, LCA5L, GFRA2, IL6ST, RBM26, SFRP2, GGTA1, SLC35G2, HMMR, LMBRD2, ZC3H11A, PBRM1, TNR, ENOX1, LTC4S, MEF2A, SMARCA1, KAT6B, CPED1, PGK1, ENO2, EGR1, MTHFD2L, MYADM, PPFIBP1, GLI1, ABCA1, HSD17B14, MZT1, RBP1, KLHDC8A, CDKN3, CTDSPL, CHRD, MACF1, KLK14, MAPK11, ZFHX3, SDSL, ABCC3, PVRIG, CKLF, LNX1, CCDC39, LNPEP, RUFY4, CHST3, DPEP2, TRIM68, IKBIP, RGS8, DIAPH2, HSPB2, CDHR1, AKNAD1, PDGFB, TAB2, EIF4EBP3, RAB6B, CEP170, SPARCL1, PNISR, MALT1, PROS1, SANBR, FADS2, CTXN1, PGBD1, BNC2, CDH2, SLFN5, LAMB2, OXR1, SV2A, GPR176, FAT4, H3-5, SPATS1, TAP1, ANK2, XBP1, DZANK1, P2RX3, BOK, ACVRL1, CYP39A1, RCN3, CASP12, ZMYM4, PCDHGC4, DEPDC1, ARHGAP21, TFPI, CNOT6, PAX8, ODAD1, TBX6, MCC, CD109, SEC23A, TMEM218, TRPM7, ACLY, MGA, NEDD4, ENPP4, IMPACT, SOWAHC, PAPSS2, UNC13B, SMAD6, ALG6, OGFRL1, MSRA, PCDH18, ATL1, LIFR, UBN2, ADAM23, PIBF1, BCL11B, CCDC194, B2M, GULP1, YDJC, DNAL1, TRABD2B, TCF7L1, DYNC2H1, XK, EBF2, CEP41, SLC2A10, IRGM, ENPP3, SEMA6A, ATP7B, CNTLN, ARHGAP5, ARNT2, SCN7A, DAG1, XKRX, STYX, FCHO2, KLF8, ONECUT2, HEMK2, KLF7, FGF23, PCF11, PKP1, MZF1, COPS2, ADGRA2, SAMD12, CATIP, NANOG, CXCL17, RBM41, KRT13, ELOVL6, AFAP1L2, TCN2, CD34, ARHGEF19, NIPBL, PTMS, AMMECR1, RASGRP3, E2F5, AP3B2, EFCAB3, THY1, STX11, NDC80, SLC39A13, MAP9, KIZ, ANTXR1, ZCCHC7, ZDHHC20, ARAP1, PI16, PLAU, PLEKHG4, CCDC34, CBX3, SFXN2, ELAVL2, FAM135A, GABPA, CEP83, CLN3, FMNL2, STON2, FMR1, CHML, SYT13, IL15RA, KCTD9, GABPB2, MGLL, CEP192, MFAP4, PPP2R3A, ZBTB20, UNC13C, NFATC2, ECE2, GPRASP3, ADAM10, CASP14, SP3, PRSS27, PCYT1B, MEIS2, KAZALD1, IFIT3, ZFPM2, ARHGAP29, TMX3, GPC6, ARHGEF28, PRPF38B, BORA, ACADM, RIGI, APOBR, DOCK7, TET1, ADD2, MAF, CASP8AP2, CSPP1, LACC1, BOD1L1, TMEM45A, SNX14, MOB3C, SH3RF2, FBXL16, ACBD5, KIF16B, LUC7L2, PKIA, KMT5C, JAG1, FDFT1, ZBP1, PLEKHS1, TSTD1, CALML4, ESR2, WNT4, APOL6, BST1, SH3PXD2A, STARD4, ASAH2, ASS1, DES, PLEKHN1, EIF2A, GGT6, PARP11, FAM120A, HOXC13, SLC66A3, SULF2, LUC7L3, LOX, AGER, FMOD, FCHSD2, PCM1, RBBP6, PALS1, PICALM, TPPP3, PRDM11, PYROXD1, SPOCD1, ACTN3, PHF20L1, ITGBL1, CCBE1, MGMT, PHYHIPL, DYNC2I1, STXBP3, AMT, PLCB4, RSBN1, GLIS2, TUBB3, CSAD, ANKRD26, MFSD2B, ALMS1, YY2, PTCH2, AMOT, PARP16, IL1R1, LGALS1, ARHGAP33, MVD, MICAL1, FRAS1, CEP290, CKAP2, COL11A1, CNGB1, APLP2, UBASH3B, MT-ND4, COL6A2, MEIS1, LTBP4, TBX15, RAB3IL1, CX3CL1, CAPRIN2, CTSK, MPP7, BUB1, DHRS9, PTN, SH3D19, PAQR7, LMO7, ADAMTS4, SNCG, JAM2, STAT1, CYP27B1, ZMAT1, PPIG, SHOC2, IKZF2, PTS, MRGPRF, ADGRG1, TAFA5, NR4A2, PCDHGA8, SRSF11, SNAI2, HDX, ATP2A3, MEDAG, RMI1, EPB41L4A, NRBP2, PSMB8, CTSO, SH2D3C, LIMS2, ANGPT1, MMRN2, UPF2, SOX11, RFTN2, TEX9, XXYLT1, GFPT1, TM6SF1, COL17A1, PJA2, MDM4, AHDC1, LGALSL, IDI1, IL6, FZD1, ABI3BP, RASSF4, ZBTB26, PDK1, MTCP1, LIN28B, HMGN5, TMCC3, GNB4, IFT74, ATP2B1, HIVEP3, SMOC2, ZC4H2, B3GNT9, HSPG2, FBXL2, CACNB2, P4HA1, TMEM123, GASK1B, NPNT, CEBPD, ZNF414, PXMP4, DST, PPP1R3C, LCLAT1, RBM5, CROCC2, GPX1, VIM, APLN, ANXA8, GREM2, EIF5B, SLC44A1, THBS1, ADHFE1, PLAC1, SMIM10L1, ADAM22, TENM4, MMAB, TNN, STX1B, CYB5R3, SCFD1, THBS3, P4HA2, GP1BB, SAMD5, RRAD, ZNF431, SMCO3, ZHX3, ARHGAP26, EDN1, ARSJ, RECK, ANXA1, FBXO11, SGO1, LAMA5, SPP1, RPGRIP1L, CNGA2, NLRC5, PORCN, PARPBP, COL4A5, AJM1, BAZ2B, PCDHGB4, KIF5B, BRCA2, FAM110B, DCLRE1C, ORM1, FKBP14, GLIPR2, TLR6, RNF150, PLPP3, PCDHB8, ALOX5AP, BASP1, ACTA1, C4B, KRT7, ABCG2, PRRX2, TXNIP, ZBED6, HSPA12B, CTSH, ERBIN, MECOM, ZC3H7A, DBT, SERPINC1, AP3M1, PIGB, PPL, USP34, TSLP, H2AC6, LPGAT1, EPC2, CFAP46, DPEP1, NHERF2, PDE5A, PIK3CD, PPIC, PCYT2, DRP2, SMC2, ERICH3, PARP9, CYB561, CELF2, PRND, USP25, ADAMTS9, TRAF3IP3, ZSCAN30, BAALC, CUBN, COXFA4L2, PAQR4, UBD, TRERF1, EFHC1, MAGT1, ZFHX4, ZFP37, ADD3, UPK3B, PKP2, CALHM5, AKAP11, CD2AP, PLP2, TGFB3, SMCHD1, KLF12, CPEB2, ITGB1, YPEL4, MSLN, HACL1, PITPNM3, RSU1, RNPC3, DNAJC1, ITGA1, CENPE, TUT4, CDO1, LRRC75B, KLHL28, ZFTA, CD80, TMEM17, GLS, NNT, ADGRL2, APP, TBC1D19, SLIT3, IRAG1, PANK1, CREB1, SFXN3, DRAM1, KMT5B, ADAM12, KIF21B, KRCC1, FAM8A1, PRCD, DENND1B, RASL11B, LSP1, CCDC80, FAM43A, AP5M1, ATR, OAS2, TGFB2, DGKI, ECSCR, PALM3, KLF13, AP1S2, OXCT1, AKAP7, DZIP3, LRRC27, LAMB3, ACAT2, GAS2L3, CPEB3, TNFRSF18, ARMCX4, SYCP1, OCIAD2, KCND1, PROX2, SRRM2, IFITM2, LPAR4, WNT6, CCDC17, KCNIP3, E2F7, SACM1L, TMEM44, PYGO1, RGS4, LRRC75A, ANXA6, CCDC102A, UNC13A, BDH2, PALLD, LRRC39, CEP128, GNG2, HNRNPH1, SH3GLB1, SLC17A9, PTX3, SLC12A2, GBP4, NOL4L, FER1L6, PCDHGC5, MIER1, CLEC2D, N4BP2, GBP2, GGH, NKTR, LAMA4, KDELR3, MAP4K3, CC2D2A, KIRREL3, PRG4, JRKL, LDHD, RAB3D, PSD4, SYNGAP1, TLR1, SMC3, COL28A1, MAGI3, DOK2, CLDN2, OGT, SP4, LRRIQ3, ITPKB, BCORL1, TNFSF12, FYB1, P2RX7, PKNOX2, FZD2, CCL24, AHR, SWT1, PHYH, ARRDC1, ZFP57, AFAP1, LRRC4C, TGFBI, FST, CEP55, GNAO1, ATL3, PARP12, SMC1A, IGSF9, NDRG4, CDC50A, ZNF318, SETBP1, LBH, WDPCP, GAS6, TOB1, SENP7, SMAD9, ODF2L, SLC16A3, MID1, ASH1L, HDGFL3, CEACAM1, MDFI, GXYLT2, C3, ISLR, PRX, NAPSA, ADGRG6, CFAP210, AGTPBP1, CASP4, TSPAN32, CCDC82, GLP2R, DRC2, NTN5, ZEB2, MAN1C1, KCNK3, MBD4, MBNL2, ATRX, IKBKE, VGLL4, ITGAV, FBLN5, PPP1R12A, RNASE4, GAS2, LPP, PDGFRA, KIF5C, BCL9L, RAB7B, VEPH1, CHD9, RAP1A, BDNF, SAA2, BNIP3, DMXL1, EHD3, RABGAP1L, EYA1, PPFIBP2, TRIP11, TPR, COX6A2, TOP2A, KLF6, PCDHGB1, GLI3, MMP9, KMT2C, XAF1, MUC1, CEP350, CLVS1, HOXA2, UVSSA, ASAP3, TMED5, MYO9A, SYT12, GPR88, NCOA7, ISM1, DIRAS2, TMEM184A, TCP11X2, TSGA10, ANKRD37, CDC42EP5, GGT7, CYP4B1, ZNF292, NDN, OGN, CACNA1C, QKI, MUC2, UBTD2, LRIF1, PPP4R3B, PDE1C, C1QTNF5, ZBTB41, IGF2, AGBL3, U2SURP, GTF2A1, IQANK1, SEPTIN4, MAP3K14, INHBA, MBD5, PURA, KCTD15, SCLT1, CAV1, PCDHGA4, KALRN, TRPM6, MLLT3, SYNCRIP, ITGA11, GPSM1, PLAAT3, ITGB3BP, ULBP1, RERG, SLC16A4, COL3A1, RASA1, ASAH1, ICE2, PFKL, CCDC191, ZUP1, TRIM2, DMPK, PMVK, S1PR3, HERC3, NIN, SYNM, PCDHB15, LDHA, FGF7, RLF, PGAP1, TCF4, SCRN1, MT-ND3, RAB11FIP2, MSRB3, MTSS1, MARCHF7, SEMA4G, ASPA, TASOR, C1GALT1, SH3BGRL, EHBP1, FZD5, KIF20A, OSMR, DLGAP2, HYKK, CAPNS2, SVEP1, NCOA1, SLC29A1, BRWD3, GNAI3, HTRA4, DDX46, SEPTIN2, TTLL3, CCL11, MAPK12, ELMOD2, PHKA2, DCN, IFIT1, GPBP1, BBC3, S1PR1, PRRG1, GBGT1, NEK1, POSTN, CDH11, CIB2, DENND4A, EBF1, MTURN, MSRB2, GRPR, FAM107A, PLEKHA2, SFMBT2, RRM2B, SLC10A6, SELENOT, DTNA, NEMP2, ZC3HAV1, CALCRL, FILIP1L, RASA2, HSPA2, DQX1, LIMS1, CWF19L2, DDAH2, APPL1, PPP3CA, GJA5, CMPK2, TBXA2R, SCAPER, AIDA, SLTM, RBMS1

Column: PTR-40-6154-s001.xlsx-Sheet1-Unnamed_134
Genes (392): LVRN, CSRNP1, CHTF18, GSDMD, KHK, DLK2, RELT, NAPRT, DEPDC7, ASF1B, RAPGEF5, PPCS, SPC24, LRRC4B, SAPCD2, PEX11A, HLF, SELP, PRTG, CFB, LRP4, HAUS4, PPBP, FAIM2, PITPNM2, NDUFA2, DPEP1, ASB4, CHST15, TWIST2, ACAA2, TIMP4, SLC40A1, MGST1, POLR1C, MMP8, TXNRD2, HEY1, RPL22L1, AOPEP, FOXF2, ASIC1, FRAT2, CBR1, SACK1D, ALPL, INHBB, RNASEH2A, IL17RC, BMPER, FTL, GRAP, SSTR5, SLC25A5, CPT1A, AMIGO1, RPS19, NEK2, THEM6, SLC48A1, TUBD1, ABI3, RPL39, MCM7, TMEM119, MAB21L3, NMNAT3, BDKRB1, NRXN2, NEURL3, ENTPD5, FGD3, ANGPT4, GLUL, MCM10, H2BC12, SHANK2, MMP13, STRA6, RFC4, PDK4, SLCO4A1, EPHX2, TUBA4A, UCP2, ACADVL, MARK1, ADA, RPS16, AUNIP, H2AZ1, AOC1, HIP1, WDR93, KIF18B, FGFBP1, TIGD3, DRC9, STC1, FEN1, MREG, ADORA2B, IL12RB1, ID1, TEDC1, CALR3, DUSP2, GSDME, CLDN15, ETFB, ABHD8, GSTA1, PRRX2, PTGES, PRKAR1B, TIMELESS, MTARC2, MSMP, CD24, PHLDA1, BDKRB2, NRN1, SERP2, LIPE, PITPNC1, NSL1, UPP1, SRXN1, TCF19, ALDH3B1, PLK1, DYRK3, CDC20, IL4R, BAX, SLC66A1, TSLP, NPR1, EHF, FGF23, CDK2AP2, NUDT1, ACSBG1, SLC15A3, CENPA, MC3R, FAM221B, RANGAP1, ANGPTL4, BLVRB, IL1A, TESMIN, MAMDC2, GSTA4, FNDC9, PSMB5, MAPKAPK2, VGF, CYP26B1, IGFBP4, DUSP28, LOXL2, PTGS1, CDK1, DNAJC12, FABP4, IBA57, ATP5ME, PHOSPHO1, SBK1, PLA2G4A, CEBPB, GSTM1, IER3, GIPC2, BIRC5, DIPK1C, ATP6V0E2, NCAPD2, SEPHS2, ALDH3A1, PTGS2, RBP2, TIMM50, GCH1, JRK, SMAD9, ABCD2, MMP3, HP, CDPF1, IGFBP7, DGAT2, ZSWIM7, DNAH6, SNRNP25, MYO16, POP5, MRPL34, ID2, CCNO, NDUFC1, DARS2, NR1H3, TNS4, CBR3, TALDO1, NQO1, CYB5A, RETSAT, DNAAF2, GSTA2, MMD, RHEBL1, CCNF, ELFN1, TMED1, ID3, ITGB7, SLC39A4, CXCL1, PRR7, PRDX1, PPARG, PLIN2, AURKA, COX5A, TOR4A, PGD, MMP10, MCM5, CCDC51, DNPH1, RBKS, SLC16A5, FANCI, TLCD2, CXCL5, HMOX1, SPTBN4, PRRG4, HAUS8, OGDHL, OLFM1, GRHL2, NPHS1, BUB1B, RPS29, GALNT11, RNF183, KLK6, TTC39C, AURKB, THBS2, KANSL2, ASGR1, CDKN2D, DEPDC1B, TMEM179, AARSD1, HASPIN, PIR, UBE2T, SOD1, UQCC5, SLPI, UBALD2, SLC22A23, RAMP3, PRSS16, GCLC, CHAF1A, EME1, MRNIP, NFATC2IP, RMI2, TXNRD1, CEP89, BATF3, FSD1, RNASEH2C, ATP5F1E, LCMT2, IVD, ANKLE1, H2AJ, GDA, TYMS, H4C9, ABCC4, ATP1A1, ATP5MC3, FTH1, PTGIR, RAP1GAP, PDE2A, CHEK2, RPA2, GEMIN6, ESD, PAM, CMC2, ETHE1, GPC1, OBSCN, STEAP4, TIPE1, CD300LB, RASL11A, ATOH8, GSR, NSMCE1, GTSE1, CAMP, NDUFB1, NOS2, ARL6IP1, DHRS3, UQCR10, NME3, FXN, SNTA1, SLC11A1, SMOX, GSTA3, SNRPD2, LGR6, NXT1, JAKMIP3, FMC1, CENPW, PTRH1, FOLR1, SEPTIN4, XDH, NUBP1, NDUFV1, TK1, CD300A, NELFCD, BCL2L15, KIF2C, INCENP, VNN1, MRPS28, BAMBI, SORD, EEPD1, PTGES2, IRS2, SAYSD1, EXOC3L4, PDE1B, OGDH, MRM2, ISCU, CDC45, HMGCS2, KIFC3, SLC25A20, CYFIP2, GYPC, FANCD2, OTOGL, EEF1AKMT4, FBXO2, RAD51, SLC33A2, CDCA5, PAFAH2, CCL2, ABCB6, UROD, ESPL1, HTRA2, GSTA5, LTBP1, SUMO3, SOD2, DNMT3L, PIK3R5, DCTPP1, SLC22A5, MXD3, UPK3BL1, ALDH3B2, KIF22, CDCA8, CFAP161, ALAS1, ATP8B4, RAD54L

Column: PTR-40-6154-s001.xlsx-Sheet1-Unnamed_135
Genes (1191): ZCCHC7, SANBR, HIGD1A, MYLK, CLDN19, CASP8AP2, RLF, H2BC6, GALE, PCDH19, SLC16A3, SPRR1A, APLN, APOL6, TAF1D, SEMA4G, FAM162A, HSF2BP, ALKBH8, MUC2, TIA1, GRIN3A, GRIA1, SMIM15, KLF6, PRKG2, LDHA, ULBP1, RIF1, USP15, SH3BGRL, COMP, LGI4, MALT1, TM6SF1, OGFRL1, WNT10B, CDC42BPA, FMN1, PLAG1, ATAD2B, N4BP2, ESCO1, GARNL3, PNISR, PRKCA, FAR1, NBEAL1, NCOA7, SYNM, RC3H2, CCDC186, CWC22, CD2AP, ANO1, JADE1, SETX, ATP11B, CCDC50, AQP1, ZFP62, CUBN, DCLRE1C, EXOC5, CACNA2D1, IQANK1, PTBP3, DYNLT3, GCC2, PCDHGB4, PLP1, CYB5R1, TMEM161B, SLC8A1, TLR6, NEMF, CDHR1, STAG1, EFCAB8, DCLK1, LCTL, ZEB1, RND3, PHKB, ANKRD26, ASCC3, LSS, DZIP3, ARNT2, AGTPBP1, COL11A1, GREM2, FBXL22, CAPN7, ADAM8, RALGPS1, SEMA7A, PITPNM3, SYT13, CLCN3, CHD9, DPY19L4, RALGAPA1, RUNX1T1, NHSL1, ADAMTS5, ZC3H11A, P2RX3, SAMD5, KRT13, SUSD2, COPS2, FAM135A, OMD, AOC3, GBGT1, SRSF11, FZD5, RPS6KA3, NUCB2, FER, SUCO, CCDC34, PPP3CA, TCF7L1, HOOK3, IGIP, GPR137C, SCAPER, TCEA3, LPAR4, NKAPD1, JCAD, INTS6L, SMARCAD1, CEP350, ADAMTS14, SENP6, QKI, MTERF2, DSEL, CEP162, MAP1B, FLRT2, AXDND1, ODR4, UPRT, DENND2D, ECM2, HOMER1, ADAMTS1, TANC2, SETD2, GAS2, CHRD, RNPC3, PPP2R3A, SPATA6, DNAAF3, RINL, UPF2, OAZ3, CEP83, SNX10, TLK2, PRP4K, WAPL, CHIC1, TRPM7, KLF12, MMP9, CNGB1, LRRC55, PPARGC1A, GLCE, LYSMD3, PHEX, TSPAN32, BDP1, SNX16, UNC13C, ARL14EP, YME1L1, REV3L, CHM, PPIL4, PRPF40A, MVD, NECTIN3, TSGA10, DBT, H2BC4, CHML, CCNE2, TMF1, B2M, DAAM1, CYP11B1, PDZK1IP1, MYSM1, PLEKHA4, MT-ND4, CCN4, SC5D, MRGPRF, TMEM120B, MPHOSPH8, CALCRL, PHYHIPL, SMC3, HSP90AA1, FXR1, TRIB3, MGA, TRPM6, BCL11B, TENT2, KRT19, CD74, RBM27, PLAU, TRAF3IP3, MFAP4, P4HA2, FBXO11, PPM1K, ELOVL6, ZFX, RSBN1, MYO5A, ZDHHC20, CAV2, DOCK11, ARID4B, SMARCA1, OAS2, LIMS1, CELF3, PNMA1, ZEB2, DENND4A, ACTG2, KRT83, SEPTIN7, FPGT, FAM135B, ZRANB1, COL3A1, ACSS2, U2SURP, CAV1, NTRK3, EBF3, SPAG9, H1-4, FCHO2, HECTD2, ROCK1, VPS13A, MAF, DYRK2, RRM2B, EIF2AK2, RASGRP3, EHBP1, TMTC3, ARHGAP20, COL5A3, SOAT2, NR3C2, SP4, PKP1, DDX50, RESF1, IL18, ELMOD2, CALD1, IDI1, TNR, ZBP1, OSBPL8, SWT1, MARCHF7, DEK, KIF5C, GDAP1L1, S100A7A, UBN2, WFDC12, CD46, ZNF260, FAM107A, ASXL2, GOLGB1, CDSN, SMOC2, CAST, ATP1B2, RAP1A, ABCB11, TFAP2A, GBP3, HAS2, DENND11, CUL3, CLVS1, PPIG, B3GAT2, F8, POLK, IDI2, MEF2A, EGR1, CCDC82, PCDHGC5, PPIP5K2, BMPR1A, TOP2B, EPS15, SMC4, VTCN1, NXPH4, CERT1, ORC4, MAP2, BRWD3, AK4, FOXO6, MAP6, ADGRG6, ZMYM4, TCEA1, NRBP2, TFRC, MAML2, ZFP57, NEXN, IGF2, TXLNG, ZNF292, USP53, RANBP2, GRAMD1C, NREP, GNG2, ATP7A, ZYG11B, PAPSS2, FAM20A, SPON2, NEB, PPP4R3B, TNFAIP6, SLC30A4, UBE3A, WRN, ANKRD1, CFAP251, GLS, CYSTM1, THSD7A, SYAP1, ITGA1, XIAP, ANKRD12, BCLAF3, EGLN3, SLC7A5, KDM3A, CASP12, RABEP1, SNED1, TIMP3, PAPOLB, ZUP1, ZBED6, NIPAL1, DZANK1, PRSS22, SNAPC3, WBP4, ZMYM5, ARHGEF6, ZDHHC21, SFRP2, TBXA2R, PI16, TBC1D32, XK, P4HA1, PGGT1B, EPM2A, CHAC1, PTPN4, ARL13B, BMPR2, POLR3G, IZUMO4, RAB30, ADAMTS6, ERO1A, MANEA, PSIP1, STK3, ERRFI1, PRAG1, IFT74, ZMYM2, KRT84, TMEM95, CFAP97, CHD1, RAB3B, NSRP1, KRIT1, GLIS2, FXYD3, THOC2, CCDC39, WDR72, ALDH1L2, PHF19, TMEM184C, LNPEP, DNM3, RALA, RBM39, APC, NPNT, ARFGEF1, PDS5B, EIF2S2, ZBTB10, BRCC3, CREBRF, COL5A2, PDGFB, SMC5, FGF21, TFPI, BHLHE40, PIK3C2A, FAT4, CFP, UBE2V2, FAM199X, MPHOSPH10, IPO7, ITGBL1, NPFF, PLXNA4, FYTTD1, SPIB, ZBTB41, USP9X, CFAP36, TTC14, PLEKHN1, MX2, SERPINC1, HERC3, KAT6B, NOP58, CFAP210, AFAP1, TCF4, SLC7A3, YPEL4, PARP14, NPC1L1, RSBN1L, H3C15, MECOM, TRIM29, TMEM132B, SVIL, PAXBP1, CDKL5, TET2, PHF3, MAGT1, ERBIN, FNIP1, TJP1, THAP2, SAMD9L, ABLIM1, SLC1A5, MR1, MFSD2B, EIF5B, APOH, DDR2, ASH1L, CTH, PKIA, DNAJC2, PAPPA2, MT-ND6, SELENOP, NUPR1, PHF20L1, RBM41, PLCXD2, RASA1, RUFY2, PALS1, CCSER2, IL34, TENM4, KRAS, FNBP1L, NPAS3, SEC62, WASHC4, PAPOLG, KLF4, SH3TC2, EMC2, FLT3LG, CD34, RFX7, RICTOR, ZFP37, CCDC47, ARRDC1, COL2A1, BBOF1, SLC29A1, PFKL, AOC2, CEP170, ANXA8, FMOD, KIF5B, KTN1, CWC27, SYNE4, ARHGAP5, LFNG, TNN, ITGB4, TAGLN, BBX, ACVR2A, SYNC, ATXN3, CREB3L1, ABCA9, ZC3H7A, GP1BB, TRIM69, LMBRD2, LGALSL, IL13RA1, HGF, TEX9, TBC1D8B, SMIM10L1, UBA6, NEK1, ANK2, HEPHL1, MARCKS, JMJD1C, TBX15, GPBP1, MATR3, NEGR1, PHYHD1, TRIM23, ANKRD37, MEGF6, PPL, MT-ND5, ASAH2, CREB1, MTM1, BTBD8, FNDC3A, GTF2A1, UGGT2, DMXL1, SLF1, BRWD1, TMEM236, ADAM9, TMED5, FZD4, LRP2BP, RBBP6, DDX10, AGO3, USP25, SPTBN1, TLCD3B, GLI1, ACACA, TDRD3, ACBD5, ATRX, C1GALT1, TTBK2, CDC50A, MBNL1, PLK2, LNX1, AGER, VEGFD, ARHGAP29, NUP210L, CYB561, AGPS, FOXRED2, PANK3, SEMA4D, ANKRD49, EIF5A2, CEBPG, USP18, RGS8, OAS3, MT-ND2, ZFYVE16, SGCD, EGR2, CACYBP, EBF2, TLR3, PSD4, PDE1C, CPED1, SCN2A, TRABD2B, DCUN1D1, DDI2, ARHGAP33, REP15, RFX3, JAG1, PICALM, SLC16A6, TMEM255A, TLE2, CACNB2, GXYLT1, SQLE, FOSB, REXO2, RB1CC1, FGF2, OSR1, PRKAB2, SPACA6, LUC7L3, STAG2, GLP2R, ZDHHC17, EBF1, TAB3, UVSSA, TUT4, PPP1R13L, KBTBD8, B3GNT6, TASOR, SYCP1, MPP7, FHL2, PRPF39, ANGPTL6, STXBP5, AKAP9, MYO9A, CSDC2, SPATA1, COX6A2, LPCAT2, ATOSB, KCNRG, ARHGEF9, CCNC, IL1RN, DYNC2H1, LZTFL1, SLC66A3, MTMR7, HERC6, DIAPH2, KLF2, KLHL28, PDZD7, TMEM171, CEACAM1, OFD1, NR6A1, GBP6, FTCD, MIER3, CELF2, CSPP1, SLTM, TAB2, HDGFL3, GHR, BCORL1, BNIP3, ZHX1, EEA1, EVI5, ERICH3, ITSN2, BOD1L1, SLC35G2, TAFA5, YES1, ARID4A, GNPDA2, CALML4, LRRC4C, MOSPD2, HRC, LIFR, PLXNA3, RNF144B, PCDHGA8, OXCT1, DMTF1, SOCS4, LRRC8B, CIART, ARL5B, CBLN3, FAM169A, NKTR, COL20A1, PNPLA8, TMEM87B, ELAVL2, ARHGEF15, NAMPT, TAF1, AP4E1, UGT1A1, TMEM170B, SREK1, LUC7L2, RSRC2, GARIN1B, SORBS2, SELENOW, ABHD18, SPARCL1, TAOK1, AHR, TRIM33, AFAP1L2, KIF5A, SKIC3, SOCS2, ZBTB37, TAS1R2, HMGCS1, IP6K3, SCFD1, HYCC2, HSD11B1, MERTK, LCA5, EXOC6, PBRM1, UGCG, ZBTB20, HID1, SNX13, NLRP2, ATP2B1, DNM1L, AIG1, SCAI, LRRCC1, IREB2, MBLAC2, ACOT11, KRT15, PDK1, ZRANB2, PDE8B, DDO, SBK3, ABCE1, JRKL, LARP4, APOD, ROCK2, CGN, DACH2, MBTD1, RP2, PTN, ADAMTS12, KMT2C, DNAJC1, COL28A1, PCMTD1, SENP7, FUBP1, SPIN4, CEP295, SPOPL, EML6, AKAP5, CBS, EFCAB3, TUG1, FBLN5, HOXD3, RGS11, ZBTB1, CLN3, TNNI3, CCNT2, ECSCR, TCF12, IL1RAP, KLF7, PRPF38B, APPL1, WT1, TMEM106B, RASA2, ENO2, CCAR1, PAPPA, MEDAG, WDR44, SMIM40, MYBL1, PCDHB12, FST, POLR1F, SHOC2, ANGPT1, DNAL1, CCDC66, DDIT3, PCYT1B, TOGARAM1, USP34, ADGRE5, CDKL2, LRRC39, KANSL1L, TPP2, LIG4, UCN2, STXBP3, PLEKHA1, NFIB, PCDHGA12, CDON, PWWP3B, SOX9, ASPN, OGN, PHF14, IFIT3, LACTB2, PRSS27, GULP1, GOLGA4, MT-ATP6, PKN2, ARSJ, PRR18, PPEF1, MICU3, ZMAT1, IGF1, ITGA6, ADAM22, CDH11, EDEM3, KIRREL3, CCDC62, SEPTIN2, GMFB, UPF3B, LRRC70, IMPACT, SMC6, EIF3A, GPER1, MYADM, MAPT, PLCB4, CARNS1, PDE3B, ADRA2A, EPHB6, CXCL10, CAMK1D, HAS1, SEMA6A, NOX4, RAB11FIP2, WNT9A, DHRS9, CLK1, RNF13, NPM1, RBMS1, SMCO3, NDRG1, ERBB3, TMEM184A, TCP11X2, CLCN6, PREX2, KMT2E, LAMB3, PCDHB16, NFAT5, GGT6, B3GNT8, MAP9, RABGAP1L, SMARCA5, GBP7, STRN3, NIPBL, VGLL3, AP5M1, PLEK, LRRC27, UTP14C, DTNA, TDRKH, PHIP, NHS, MED13, SPON1, FNDC1, RASSF4, GARIN1A, KLHL33, IFI44, EPC2, GATA3, MSMO1, MLLT3, PILRA, CLIP1, P2RY2, LIPG, CNTD1, GGNBP2, COL6A5, YTHDC2, TNC, ATP11C, TRMT13, ZSCAN30, FXYD1, RO60, SIGLEC1, NPAT, PCF11, CEP85L, PIWIL2, SERINC4, CWF19L2, EPRS1, HDX, CORO2B, CPEB4, HSD17B7, IKZF2, GNAQ, MT-ATP8, BMAL1, ESF1, LARP4B, SLC7A1, PRRT2, POSTN, NR2F6, INHBA, ATR, SLK, LRCH1, TRPV2, RBM25, PURA, TNMD, PROKR1, PDZD8, APOBR, RSF1, SLC12A2, NOL8, ARHGAP12, ZNF148, CHMP4C, NAA15, VCAN, CCNL1, CNTLN, ZFPM2, THPO, SLC16A4, RSAD2, CAPS2, ETNK1, ABCA5, ZKSCAN8, CCDC88A, HLTF, NR2F2, AP1S2, TPR, TMEM123, ACSL3, PLXNA2, ZNF431, RAB27B, PNN, KLHDC8B, TUBB2B, GPR17, GNG3, DNAJC21, DUSP8, RHOBTB3, AVIL, NAE1, FAR2, SLC18A2, TMEM63C, YOD1, LIN28B, OGT, FAM124A, RAB39B, CAPNS2, TM7SF2, UBA3, MAP3K2, CDH17, RYR1, INPP1, MTSS1, BRAF, FXYD5, TASOR2, ADHFE1, LMLN, MID2, KPNA3, TRPV1, RPGR, PGK1, CALU, FBN1, CCDC106, PGAP1, SH3GLB1, RBMS3, ADAMTS16, TMX3, TGFBR3L, LRIF1, FAM161A, KLF8, TRIP11, LRCH2, CCDC80, DGKH, ZFC3H1, USP32, MBNL2, CASK, TTC3, RBM26, LIN7C, PCDHGA2, NPPB, MFAP5, TRNP1, PIBF1, CACNA1A, SAMTOR, SSB, PCM1, GFRA1, MASP2, EPHA4, FKTN, GPR75, TPPP3, MX1, HSP90B1, MINDY2, SLC25A36, EMSY, NCAM1, PSD3, TNFRSF18, TUBB3, CCDC141, CEP290, LCA5L, ACVRL1, NPR3, NOTCH1, ABCA4, PELI1, DCN, TXNDC16, DDX60, KANTR, NAALAD2, RGS2, SACM1L, BNIP3L, DNAI4, XPNPEP2, BHLHE41, TMEM72, MAGI3, P2RX6, PRKX, TMEM278, VPS37A, PCDH18, ATP2A3, DCHS2, STARD4, PRUNE2, MAN2A1, GPR173, SACS, KDM7A, TBX6, COL5A1, DPEP2, SHPRH, SYN3, BCLAF1, WNT2B, ITIH2, SYNCRIP, LRRC17, YTHDF3, RMI1, STYX, SPTB, CLOCK, ATP13A3, ABCB7, ABI3BP, LCORL, USF3, SULT1A1, PCDHGC4, EIF4E3, ZAN, ODF2L, SLC17A9, IFIT1, ACADSB, NDRG4, RNF141, AKAP11, SCLT1, CREB5, ELL2, GK5, SORCS1, RNF32, PRRG1, CTSO, MEGF9, TANK, THY1, NEK7, RNASEL, RB1, CD109, WWP1, SCRN1
